Paper: PMC11834165
Gene lists read by software from the paper's tables and supplementary files (Rummagene). Names were converted to human gene symbols, whatever the organism studied; row order is not kept.

Column: CAM4-14-e70584-s001.docx-0-Table_S1_Correlation_analysis_between_gelsolin_family_and_relate_genes_and_markers_of_immune_cells_in_TIMER_2; CAM4-14-e70584-s001.docx-0-Table_S1_Correlation_analysis_between_gelsolin_family_and_relate_genes_and_markers_of_immune_cells_in_TIMER_3
Genes (52): BCL6, BTLA, CCL2, CCR3, CCR5, CCR8, CD14, CD160, CD163, CD19, CD2, CD27, CD33, CD38, CD3E, CD4, CD63, CD68, CD69, CD80, CD83, CD86, CD8A, CD8B, CTLA4, ENPP3, ENTPD1, FAP, FOXP3, FUT4, GATA3, GZMB, IL10, IL13, IL17A, IL21, IL4, IRF5, KIT, KLRD1, LAG3, MFAP5, MRC1, MS4A4A, MT-CO2, NCAM1, PECAM1, SBSN, SDC1, TBX21, TIGIT, VSIG4

Column: CAM4-14-e70584-s001.docx-0-Table_S1_Correlation_analysis_between_gelsolin_family_and_relate_genes_and_markers_of_immune_cells_in_TIMER_4
Genes (73): ACTA2, BCL6, BTLA, CCL2, CCR3, CCR5, CCR8, CD14, CD160, CD163, CD19, CD1C, CD2, CD244, CD27, CD33, CD38, CD3D, CD3E, CD4, CD63, CD68, CD69, CD80, CD83, CD86, CD8A, CD8B, CEACAM8, CTLA4, ENPP3, ENTPD1, FAP, FCER1A, FCGR3A, FOXP3, FUT4, GATA3, GZMB, HAVCR2, IFNG, IL10, IL13, IL17A, IL21, IL2RA, IL4, IRF5, ITGAM, ITGAX, KIT, KLRD1, LAG3, MFAP5, MRC1, MS4A1, MS4A4A, NCAM1, NOS2, PDCD1, PDPN, PECAM1, PTGS2, RORC, SBSN, SDC1, SIGLEC8, TBX21, TGFB1, TIGIT, TNF, TPSAB1, VSIG4

Column: CAM4-14-e70584-s001.docx-0-Table_S1_Correlation_analysis_between_gelsolin_family_and_relate_genes_and_markers_of_immune_cells_in_TIMER_5
Genes (72): ACTA2, BCL6, BTLA, CCL2, CCR3, CCR5, CCR8, CD14, CD163, CD19, CD1C, CD2, CD244, CD27, CD33, CD38, CD3D, CD3E, CD4, CD63, CD68, CD69, CD80, CD83, CD86, CD8A, CD8B, CEACAM8, CTLA4, ENPP3, ENTPD1, FAP, FCER1A, FCGR3A, FOXP3, FUT4, GATA3, GZMB, HAVCR2, IFNG, IL10, IL13, IL17A, IL21, IL2RA, IL4, IRF5, ITGAM, ITGAX, KIT, KLRD1, LAG3, MFAP5, MRC1, MS4A1, MS4A4A, NCAM1, NOS2, PDCD1, PDPN, PECAM1, PTGS2, RORC, SBSN, SDC1, SIGLEC8, TBX21, TGFB1, TIGIT, TNF, TPSAB1, VSIG4

Column: CAM4-14-e70584-s001.docx-1-Table_S2_siRNA_target_sequences_and_PCR_primers
Genes (6): CAPG, FLII, GAPDH, IL6, MYC, STAT3
